Gene lists read by software from the paper's tables and supplementary files (Rummagene). Names were converted to human gene symbols, whatever the organism studied; row order is not kept.

Genes (6): GPS2 HDAC3 NCOR2 NR0B2 NRIP1 PROX1
Column: fendo-10-00411.nxml--Protein_name_gene_name

Paper: PMC6606711
